Paper: PMC9025278
Source: Rummagene, which extracts columns of genes from supplementary tables. Genes are given as human symbols even where the study used another organism, and not in the table's order.

Column: ijms-23-04257.nxml--Symbol
Caption: YWHAZ and TBP were identified as most stable, closely followed by PPIA and EF1A1 (**Table 4**)  Overall comprehensive ranking by geometrical meanYWHAZTBPPPIAEF1A1GAPDHHPRT1RPL13ARPLP018S rRNAACTB
Genes (8): ACTB, GAPDH, HPRT1, PPIA, RPL13A, RPLP0, TBP, YWHAZ
